Paper: PMC10984988
Source: Rummagene, which extracts columns of genes from supplementary tables. Genes are given as human symbols even where the study used another organism, and not in the table's order.

Column: 41598_2024_58317_MOESM3_ESM.xlsx-Supplementary_Table_S2_DEGs-gene_id; 41598_2024_58317_MOESM3_ESM.xlsx-Supplementary_Table_S2_DEGs-gene_name
Genes (64): CXCL10, IRAK2, SLC25A43, BBC3, LCN2, MIEN1, TEN1, NEXN, CHD2, ZHX1, SAA1, SERPINB5, CXCL1, SLC9A6, CSF1, PI3, SLIT2, PLA2G4B, LPGAT1, PCDHGA10, ZNF407, CCL20, DDX3X, TNFAIP2, SYT16, PCDHGB2, ISY1-RAB43, LCOR, MRFAP1, GPATCH8, IER2, HIPK1, CFAP45, RELB, KIAA1191, CRACD, TTC28, NFKBIZ, CXCL8, MAN1A1, SRGAP2, DHFR, NUDT4, RIMBP3B, SPRR2E, SPRR2D, KCTD7, SENP3, FAM217B, TAB2, CXXC5, GPRASP2, SNU13, SCAMP5, GAS2L3, SPRR2A, CSF3, COL1A2, ARFIP1, SYNGR4, CFB, XAGE2, ZC3H12A, BIRC3

Column: 41598_2024_58317_MOESM6_ESM.xlsx-Sheet1-Table_S5_Key_genes_in_chemokines_related_signaling_pathways; 41598_2024_58317_MOESM7_ESM.xlsx-Sheet1-Table_S6_Primers_used_for_quantitative_real-time_PCR_analysis
Genes (13): PI3, CSF3, CXCL8, NFKBIZ, CXCL10, RELB, BIRC3, SAA1, CCL20, CSF1, LCN2, IRAK2, CXCL1
